Source: Rummagene, which extracts columns of genes from supplementary tables. Genes are given as human symbols even where the study used another organism, and not in the table's order.

Genes (514): ABCA3, ABI3, ABRACL, ACTB, ADA, ADCY3, ADGRF5, ADPRH, AGER, AGPAT5, AK2, ALG2, ANAPC1, ANAPC15, ANKRD29, ANKRD37, ANXA1, ANXA6, APIP, APOBEC3C, APOL1, ARHGDIB, ARHGEF19, ARID3B, ARMC10, ARPC1B, ARPC2, ARPC4, ARPC5, ATP23, B2M, B4GALT6, BAK1, BANF1, BAX, BCKDK, BCL2, BMF, BORCS8-MEF2B, BST2, BTF3, BTG3, BZW1, C12orf75, C1D, CACNA2D2, CAP1, CAPZB, CBX3, CCDC51, CCND2, CCNG1, CD40, CD53, CD58, CD74, CD79B, CD82, CD9, CDC42, CENPH, CFL1, CHCHD2, CHCHD3, CINP, CLIC1, CMPK1, COQ5, CORO1A, CRABP2, CST6, CTSC, CTSH, CYP4B1, DARS1, DBI, DCPS, DCTD, DDB2, DDIT4, DDOST, DDT, DHFR, DPP3, DRAM2, DSP, DUSP10, DUSP2, DUSP22, DUSP4, DUSP5, EAF2, EBPL, ECM1, EDEM1, EEF1A1, EEF1B2, EEF2KMT, EHD4, EIF1, EIF3C, EIF3E, EIF3F, EIF3H, EIF3I, EIF3L, EIF4B, EIF4H, EIF5AL1, EMP2, ENTPD1, EPHA2, ERO1A, EVA1C, EXOSC1, F11R, F2RL3, FAM174B, FAS, FAU, FBXO4, FBXO6, FCN3, FDFT1, FDPS, FERMT3, FNBP1, FOCAD, FSCN1, GAPDH, GAS2L2, GBE1, GDI2, GEMIN4, GEMIN8, GLCCI1, GM2A, GMDS, GNG5, GPR183, GSDME, GSTP1, GTF2E2, GTF3A, GTF3C2, HAUS1, HAUS4, HDAC1, HERPUD1, HILPDA, HLA-A, HLA-B, HLA-DMA, HLA-DMB, HLA-DPA1, HLA-DPB1, HLA-DQA1, HLA-DQB1, HLA-DRA, HLA-DRB1, HLA-DRB5, HMGA1, HMGB1, HMGN1, HMGN2, HNRNPA0, HNRNPA1, HNRNPA1L2, HNRNPA3, HNRNPK, HNRNPL, HOPX, HSCB, HSP90B1, HSPA5, HTATIP2, HVCN1, IFFO2, IFI35, IFI44L, IFIH1, IGBP1, IKZF2, IL17RB, IL18, IL1R2, IL2RG, INMT, INSIG2, INTS13, IRF7, JTB, JUP, KCNN3, KLF5, KRT14, KRT5, LAD1, LAMB3, LAP3, LAPTM5, LAT2, LCP1, LDHA, LGALS9, LIPG, LPXN, LSM12, LSM2, LSM7, LYPD3, LYPLA1, LYPLA2, LYSET, LYSMD2, MAP4K2, MAPK6, MAPKAP1, MARCKSL1, MARCO, MDFIC, ME2, MFNG, MIF4GD, MIOS, MIX23, MKNK2, MMP28, MOB1A, MOB3A, MPG, MPZL2, MRPL17, MRPL3, MRPL37, MRPL9, MRPS6, MSC, MSN, MUC20, MX1, MYG1, MYO1E, MYO5C, N4BP3, NAA38, NAP1L1, NBEAL1, NEK6, NFKB1, NFKB2, NFKBIE, NMD3, NME2, NOA1, NOB1, NOL7, NPC2, NRM, NRROS, NSMCE3, NT5C3A, NT5DC1, NTAQ1, NUP210, NUP88, NUS1, OAS2, OCIAD2, OLA1, ORAI1, OST4, OSTC, PABPC1, PABPC4, PAICS, PARVB, PCBP2, PDIA3, PDLIM1, PEBP4, PERP, PEX11B, PEX2, PFKP, PFN1, PGAM1, PGK1, PHB1, PI4K2B, PIM2, PKP1, PLA1A, PLA2G4F, PLD2, PLGRKT, POLD2, POM121C, POP5, PPA2, PPIA, PPIH, PPL, PRDX1, PRPS2, PRR13, PRX, PSMA1, PSMA6, PSMB10, PSMB4, PSMB8, PSMB9, PSMD4, PSME1, PSME2, PSMG2, PTK2B, PTMA, PTPMT1, PTPN6, PTPRCAP, PYM1, RAB5IF, RAB8A, RAB9A, RACK1, RAET1E, RAP1A, RARG, RASGRP3, RBIS, RBM3, RBX1, RCC2, RELB, RFTN1, RFX5, RGS1, RGS10, RGS16, RHOA, RILPL2, RINL, RIPK2, RPL10, RPL10A, RPL11, RPL12, RPL13A, RPL14, RPL15, RPL18, RPL18A, RPL19, RPL22, RPL22L1, RPL23, RPL23A, RPL24, RPL26, RPL27A, RPL29, RPL3, RPL30, RPL31, RPL32, RPL34, RPL35, RPL36AL, RPL37, RPL37A, RPL41, RPL6, RPL7, RPL7A, RPLP0, RPS10, RPS11, RPS12, RPS14, RPS15A, RPS18, RPS19, RPS2, RPS20, RPS25, RPS27, RPS29, RPS3, RPS3A, RPS4X, RPS4Y1, RPS5, RPS6, RPS7, RPS8, RPS9, RPSA, RSL24D1, S100A10, SAP30, SBSN, SEC11C, SEC23B, SEC24C, SEC61B, SELENOT, SEMA3F, SEMA7A, SERPINB9, SET, SF3B5, SFN, SFT2D1, SFTPA1, SFTPA2, SFTPB, SGPP2, SH2D3A, SH3BGRL, SHLD1, SHLD2, SIM2, SINHCAF, SLC17A9, SLC25A43, SLC25A5, SLC2A5, SLCO2A1, SLPI, SMN1, SND1, SNX11, SNX25, SNX8, SPATS2, SPCS1, SPRR1B, SQOR, SRA1, SRM, SRP9, SRSF9, SS18L2, SSR2, STAT1, SUMO3, SWAP70, SYNGR2, TCEA1, TES, TFEB, TG, TGFBRAP1, TGIF2, THOC3, TICAM1, TIFA, TKT, TM7SF3, TMA7, TMEM100, TMEM184A, TMEM243, TMSB10, TMSB4X, TNFAIP3, TNIP1, TOMM5, TOMM7, TP63, TPI1, TPM3, TPM4, TPT1, TRAF1, TRAF4, TRAF7, TRIM16, TRIM26, TRIM28, TRIM7, TRPV2, TSPAN33, TTC9, TUBA1B, TUBB, TVP23B, TXNDC11, UBA2, UBA52, UBALD2, UBB, UBC, UBE2E1, UBE2I, UBE2J1, UBE2L6, USP18, VAMP8, VDAC1, VOPP1, WARS1, WDR1, YBX1, YWHAZ, ZBED4, ZDHHC12, ZNF185, ZNF22, ZNF318, ZNF395, ZNF750
Column: mmc4.xlsx-Muscle_DOWN-Gene_Symbol

Genes (632): ABCA10, ABCA6, ABCD2, ABI3, ACADM, ACAP1, ACCS, ACO2, ACOT11, ACTC1, ACTN2, ACYP2, ADAM28, ADAMTSL5, ADCY5, ADPRH, ADPRHL1, ADSS1, AHRR, AIFM3, ALDOC, ANGPT4, ANKRD1, ANKRD2, ANKRD33B, ANKZF1, ANXA6, AP3B2, APOBEC3D, APOBEC3F, APOBEC3H, APOL3, APOLD1, AQP7, ARHGAP17, ARHGAP30, ARHGAP31, ARHGAP4, ARHGAP45, ARHGDIB, ARHGEF1, ARHGEF18, ARID5A, ASB2, ASIP, ASPHD2, ASPNAT, ATF5, ATOH8, ATP1A2, ATP2A3, ATPAF1, B4GALT6, BAALC, BATF, BCL2, BCL2A1, BCL6B, BHLHE22, BID, BMF, BTK, BTN2A2, BTN3A2, C14orf180, C16orf86, C19orf18, C1QTNF9, C6, C8orf88, CABLES1, CACNA1C, CACNA1I, CACNA2D3, CAMK1D, CAMK2B, CARD11, CARMIL2, CASQ2, CAVIN2, CBFA2T3, CCDC32, CCDC69, CCDC88B, CCL8, CCM2, CCR10, CCR7, CD1C, CD22, CD27, CD274, CD300A, CD300LG, CD37, CD38, CD40, CD52, CD69, CD74, CD79B, CD83, CDH19, CDIN1, CEACAM21, CELF2, CERKL, CHADL, CHI3L2, CIITA, CILP, CIMAP1B, CKMT2, CLEC14A, CMTM5, CMYA5, CNTFR, COL9A2, COLEC11, COLQ, COQ10A, CORO1A, CORO6, CORO7, COX17, COX6A2, COXFA4, CPNE5, CPT1B, CRIP1, CRIP3, CRTC2, CRYAB, CSDC2, CSPG4, CSRP3, CTF1, CTNNA3, CTSH, CTXND1, CXCL13, CYBC1, CYFIP2, CYLD, CYREN, CYSLTR1, DBNL, DEFB124, DENND1C, DENND2D, DERL3, DES, DEXI, DGCR6, DGKG, DGLUCY, DHX58, DIRAS1, DOC2B, DOCK10, DOCK2, DOK1, DOK3, DPY19L2, DTX1, DUSP2, DUSP22, DUSP4, EAF2, EDA2R, EEF1A2, EIF2AK3, ELMO1, EPM2A, FABP3, FAM156B, FAM81A, FBXO41, FBXO46, FBXO6, FCGR2B, FCHSD2, FCMR, FCN3, FERMT3, FGD2, FHL2, FHOD1, FITM1, FKBP11, FLI1, FLRT1, FMNL3, FNBP1, FNDC4, FOXE3, FRMD5, FSD2, GADD45B, GALNT16, GANC, GAS2, GBE1, GGTA1, GNG7, GOT1, GPHN, GPR132, GPR150, GPR17, GPR183, GPR4, GRAP, GRIK3, GRIP2, GRK2, GSTM5, GYS1, HERPUD1, HIC1, HILPDA, HLA-B, HLA-DMA, HLA-DMB, HLA-DOA, HLA-DOB, HLA-DPA1, HLA-DPB1, HLA-DQA1, HLA-DQA2, HLA-DQB1, HLA-DRA, HLA-DRB1, HLA-DRB5, HLA-F, HMCN2, HMSD, HOGA1, HPR, HRC, HSPA1B, HSPA6, HSPB7, HTRA3, HTT, HVCN1, ICAM2, ICAM3, ICOSLG, IER5, IFI16, IFI30, IFI44, IFI44L, IFIH1, IFITM1, IGSF9B, IKBKB, IKZF2, IL10, IL10RA, IL10RB, IL11RA, IL12RB1, IL15RA, IL16, IL17RB, IL27RA, IL4I1, IL7, INPP5B, INPP5D, INSYN1, IRAG2, IRAK4, IRF5, IRF7, IRF8, IRF9, ISCU, ISG20, ITGB7, ITPRIPL1, JADE2, JCHAIN, KANK3, KAT8, KCNAB2, KCNIP2, KCNIP3, KCNN4, KCTD18, KDM4B, KIAA1755, KLHL33, KLHL6, KSR1, LAG3, LAMP5, LARGE1, LAT2, LCN10, LCN6, LDB3, LDLRAD2, LGALS9, LGI4, LHCGR, LHX6, LILRB1, LIMD2, LPAR5, LPCAT1, LRCH1, LRRC39, LRRK1, LSMEM2, LURAP1, LY75, LYSMD2, MACROD1, MACROD2, MAN2B1, MAOB, MAP3K14, MAP3K8, MAP4K1, MAP4K2, MAPK11, MB, MCF2L, MCF2L2, MCOLN2, MDFIC, MDH1, MEF2C, MEF2D, MEOX1, MFNG, MGAT3, MICAL1, MICB, MIDEAS, MLIP, MMD, MNMIP1, MOK, MPP3, MREG, MRNIP, MROH7, MTRF1, MUS81, MX1, MYH6, MYH7, MYH7B, MYL2, MYL3, MYL7, MYO1G, MYOM1, MYOM2, MYOZ2, NCKAP1L, NDRG4, NDUFA5, NEBL, NEFH, NEK6, NFKB2, NFKBID, NFKBIE, NICN1, NIPA1, NLRC5, NMRK2, NPHP4, NPPA, NPR2, NPY1R, NR4A3, NRAP, NRROS, NSMCE3, OAS3, OBSCN, OPA3, ORAI2, OXCT1, P2RX5, P2RX6, PAK1, PARP10, PARP15, PARVG, PASK, PCBP3, PCDHGA2, PCDHGA3, PCDHGA5, PCDHGB1, PCDHGB3, PDCD1, PDCD1LG2, PDE1B, PDE1C, PDK1, PDK2, PDK4, PDZD2, PEAR1, PEBP4, PHACTR1, PHF11, PHKG1, PI16, PID1, PIGZ, PIK3CD, PIM2, PINK1, PKP2, PLA2G5, PLCG2, PLEK, PLEKHA2, PLEKHO1, PLN, PLPP7, PLXDC1, PLXNA4, PML, POLM, POLN, POPDC2, POU2F2, PPFIA4, PPM1K, PPP1R12B, PPP1R16B, PPP1R18, PPP1R1C, PPP1R3G, PPP1R9B, PPP6R1, PRCD, PRDM1, PRDM15, PRKCB, PRKN, PRMT2IP, PROB1, PSD4, PTK2B, PTPN18, PTPN6, PTPN7, PTPRCAP, PYROXD2, RAC2, RAD51D, RAD9A, RAPGEF1, RASAL3, RASGRP3, RASSF4, RBM24, RCAN2, RCSD1, REC8, RELB, RELL2, REM1, RFTN1, RFTN2, RGS1, RGS11, RGS14, RGS3, RGS9, RHBDF2, RHBDL1, RHOF, RIC1, RILPL2, RINL, RNASEK, RNF112, RNF207, RPS10, RPS6KA1, RSPO4, RUBCNL, RUNX3, S100B, SAMD10, SAMSN1, SASH3, SCIMP, SCN4B, SCN5A, SEMA4A, SEPTIN6, SEPTIN7, SFMBT2, SGCA, SH3BGR, SH3BP1, SH3BP2, SH3RF2, SHANK3, SHE, SHFL, SIDT1, SIPA1, SLAIN1, SLAMF6, SLC15A3, SLC15A4, SLC17A9, SLC25A12, SLC25A34, SLC25A4, SLC25A45, SLC2A5, SLC2A6, SLC4A3, SMARCA2, SMYD2, SNTA1, SNX11, SNX22, SNX29, SOCS1, SORCS1, SORCS2, SORCS3, SOX10, SP100, SPAAR, SPARCL1, SPIB, SPIN2B, SPN, SRL, SRRM3, ST3GAL2, ST3GAL6, STAMBPL1, STAT5A, STK17A, STK4, STOX1, STRADA, SUSD3, SYMPK, SYN3, SYNDIG1, TAMALIN, TAPBPL, TASL, TBC1D10C, TBC1D22A, TBX2, TCAP, TEC, TENM2, TEP1, TEX9, TFEB, THBS3, TIFA, TMC6, TMC8, TMEM143, TMEM243, TMEM268, TMEM273, TNFAIP3, TNFRSF14, TNFRSF4, TNFRSF8, TNFSF4, TNFSF9, TNNC1, TNNI3, TNNI3K, TNNT2, TRAF1, TRAF3, TRAF5, TRDN, TRIM14, TRIM54, TRIM69, TRPV2, TTC9, TYK2, UBA7, UBE2J1, UCN, UGT8, UNC119, UNC93B1, USHBP1, UVRAG, VAMP1, VEGFD, VIPR2, VIT, VWF, WARS1, WDFY4, WDR31, WDR91, WIPF1, WNK2, WNK4, WSCD2, WTIP, ZBTB47, ZDHHC11B, ZDHHC14, ZNF318, ZNF366, ZNF385B, ZNF404, ZNF491, ZNF671, ZNF672, ZNF792
Column: mmc4.xlsx-Nerve_UP-Ensembl_Gene_ID

Genes (635): ABCA10, ABCA6, ABCD2, ABI3, ACADM, ACAP1, ACCS, ACO2, ACOT11, ACTC1, ACTN2, ACYP2, ADAM28, ADAMTSL5, ADCY5, ADPRH, ADPRHL1, ADSS1, AHRR, AIFM3, ALDOC, ANGPT4, ANKRD1, ANKRD2, ANKRD33B, ANKZF1, ANXA6, AP3B2, APOBEC3D, APOBEC3F, APOBEC3H, APOL3, APOLD1, AQP7, ARHGAP17, ARHGAP30, ARHGAP31, ARHGAP4, ARHGAP45, ARHGDIB, ARHGEF1, ARHGEF18, ARID5A, ASB2, ASIP, ASPHD2, ASPNAT, ATF5, ATOH8, ATP1A2, ATP2A3, ATPAF1, B4GALT6, BAALC, BATF, BCL2, BCL2A1, BCL6B, BHLHE22, BID, BMF, BORCS8-MEF2B, BTK, BTN2A2, BTN3A2, C14orf180, C16orf86, C19orf18, C1QTNF9, C6, C8orf88, CABLES1, CACNA1C, CACNA1I, CACNA2D3, CAMK1D, CAMK2B, CARD11, CARMIL2, CASQ2, CAVIN2, CBFA2T3, CCDC32, CCDC69, CCDC88B, CCL3, CCL4, CCL8, CCM2, CCR10, CCR7, CD1C, CD22, CD27, CD274, CD300A, CD300LG, CD37, CD38, CD40, CD52, CD69, CD74, CD79B, CD83, CDH19, CDIN1, CEACAM21, CELF2, CERKL, CHADL, CHI3L2, CIITA, CILP, CIMAP1B, CKMT2, CLEC14A, CMTM5, CMYA5, CNTFR, COL9A2, COLEC11, COLQ, COQ10A, CORO1A, CORO6, CORO7, COX17, COX6A2, COXFA4, CPNE5, CPT1B, CRIP1, CRIP3, CRTC2, CRYAB, CSDC2, CSPG4, CSRP3, CTF1, CTNNA3, CTSH, CXCL13, CYBC1, CYFIP2, CYLD, CYREN, CYSLTR1, DBNL, DEFB124, DENND1C, DENND2D, DERL3, DES, DEXI, DGCR6, DGKG, DGLUCY, DHX58, DIRAS1, DOC2B, DOCK10, DOCK2, DOK1, DOK3, DPY19L2, DTX1, DUSP2, DUSP22, DUSP4, EAF2, EDA2R, EEF1A2, EIF2AK3, ELMO1, EPM2A, FABP3, FAM156A, FAM81A, FBXO41, FBXO46, FBXO6, FCGR2B, FCHSD2, FCMR, FCN3, FERMT3, FGD2, FHL2, FHOD1, FITM1, FKBP11, FLI1, FLRT1, FMNL3, FNBP1, FNDC4, FOXE3, FRMD5, FSD2, GADD45B, GALNT16, GANC, GAS2, GBE1, GGTA1, GJA5, GNG7, GOT1, GPHN, GPR132, GPR150, GPR17, GPR183, GPR4, GRAP, GRIK3, GRK2, GSTM5, GYS1, HERPUD1, HIC1, HILPDA, HLA-B, HLA-DMA, HLA-DMB, HLA-DOA, HLA-DOB, HLA-DPA1, HLA-DPB1, HLA-DQA1, HLA-DQA2, HLA-DQB1, HLA-DRA, HLA-DRB1, HLA-DRB5, HLA-F, HMCN2, HMSD, HOGA1, HPR, HRC, HSPA1A, HSPA6, HSPB7, HTRA3, HTT, HVCN1, ICAM2, ICAM3, ICOSLG, IER5, IFI16, IFI30, IFI44, IFI44L, IFIH1, IFITM1, IGSF9B, IKBKB, IKBKE, IKZF2, IL10, IL10RA, IL10RB, IL11RA, IL12RB1, IL15RA, IL16, IL17RB, IL27RA, IL4I1, IL7, INPP5B, INPP5D, INSYN1, IRAG2, IRAK4, IRF5, IRF7, IRF8, IRF9, ISCU, ISG20, ITGB7, ITPRIPL1, JADE2, JCHAIN, KANK3, KAT8, KCNAB2, KCNIP2, KCNIP3, KCNN4, KCTD18, KDM4B, KIAA1755, KLHL33, KLHL6, KSR1, LAG3, LAMP5, LARGE1, LAT2, LCN10, LCN6, LDB3, LDLRAD2, LGALS9, LGI4, LHCGR, LHX6, LILRB1, LIMD2, LPAR5, LPCAT1, LRCH1, LRRC39, LRRK1, LSMEM2, LURAP1, LY75, LYSMD2, MACROD1, MACROD2, MAN2B1, MAOB, MAP3K8, MAP4K1, MAP4K2, MAPK11, MB, MCF2L, MCF2L2, MCOLN2, MDFIC, MDH1, MEF2C, MEF2D, MEOX1, MFNG, MGAT3, MICAL1, MICB, MIDEAS, MLIP, MMD, MNMIP1, MOK, MPP3, MREG, MRNIP, MROH7, MTRF1, MUS81, MX1, MYH6, MYH7, MYH7B, MYL2, MYL3, MYL7, MYO1G, MYOM1, MYOM2, MYOZ2, NCKAP1L, NDRG4, NDUFA5, NEBL, NEFH, NEK6, NFKB2, NFKBID, NFKBIE, NICN1, NIPA1, NLRC5, NMRK2, NPHP4, NPPA, NPR2, NPY1R, NR4A3, NRAP, NRROS, NSMCE3, OAS3, OBSCN, OPA3, ORAI2, OXCT1, P2RX5, P2RX6, PAK1, PARP10, PARP15, PARVG, PASK, PCBP3, PCDHGA2, PCDHGA3, PCDHGA5, PCDHGB1, PCDHGB3, PDCD1, PDCD1LG2, PDE1B, PDE1C, PDK1, PDK2, PDK4, PDZD2, PEAR1, PEBP4, PHACTR1, PHF11, PHKG1, PI16, PID1, PIGZ, PIK3CD, PIK3R6, PIM2, PINK1, PKP2, PLA2G5, PLCG2, PLEK, PLEKHA2, PLEKHO1, PLN, PLPP7, PLXDC1, PLXNA4, PML, POLM, POLN, POPDC2, POU2F2, PPFIA4, PPM1K, PPP1R12B, PPP1R16B, PPP1R18, PPP1R1C, PPP1R3G, PPP1R9B, PPP6R1, PRCD, PRDM1, PRDM15, PRKCB, PRKN, PRMT2IP, PROB1, PSD4, PTK2B, PTPN18, PTPN6, PTPN7, PTPRCAP, PYROXD2, RAC2, RAD51D, RAD9A, RAPGEF1, RASAL3, RASGRP3, RASSF4, RBM24, RCAN2, RCSD1, REC8, RELB, RELL2, REM1, RFTN1, RFTN2, RGS1, RGS11, RGS14, RGS3, RGS9, RHBDF2, RHBDL1, RHOF, RIC1, RILPL2, RINL, RNASEK, RNF112, RNF207, RPS10, RPS6KA1, RSPO4, RUBCNL, RUNX3, S100B, SAMD10, SAMSN1, SASH3, SCIMP, SCN4B, SCN5A, SEMA4A, SFMBT2, SGCA, SH3BGR, SH3BP1, SH3BP2, SH3RF2, SHANK3, SHE, SHFL, SIDT1, SIPA1, SLAIN1, SLAMF6, SLC15A3, SLC15A4, SLC17A9, SLC25A12, SLC25A34, SLC25A4, SLC25A45, SLC2A5, SLC2A6, SLC4A3, SMARCA2, SMYD2, SNTA1, SNX11, SNX22, SNX29, SOCS1, SORCS1, SORCS2, SORCS3, SOX10, SP100, SPAAR, SPARCL1, SPIB, SPIN2A, SPN, SRL, SRRM3, ST3GAL2, ST3GAL6, STAMBPL1, STAT5A, STK17A, STK4, STOX1, STRADA, SUSD3, SYMPK, SYN3, SYNDIG1, SYNE3, TAMALIN, TAPBPL, TASL, TBC1D10C, TBC1D22A, TBX2, TCAP, TEC, TENM2, TEP1, TEX9, TFEB, THBS3, TIFA, TMC6, TMC8, TMEM143, TMEM243, TMEM268, TMEM273, TNFAIP3, TNFRSF14, TNFRSF4, TNFRSF8, TNFSF4, TNFSF9, TNNC1, TNNI3, TNNI3K, TNNT2, TRAF1, TRAF3, TRAF5, TRDN, TRIM14, TRIM54, TRIM69, TRPV2, TTC9, TYK2, UBA7, UBE2J1, UCN, UGT8, UNC119, UNC93B1, USHBP1, UVRAG, VAMP1, VEGFD, VIPR2, VIT, VWF, WARS1, WDFY4, WDR31, WDR91, WIPF1, WNK2, WNK4, WSCD2, WTIP, ZBTB47, ZDHHC11B, ZDHHC14, ZNF318, ZNF366, ZNF385B, ZNF404, ZNF488, ZNF491, ZNF671, ZNF672, ZNF792
Column: mmc4.xlsx-Nerve_UP-Gene_Symbol

Genes (706): ABCA2, ABCA6, ABHD14A, ABI3BP, ACOT11, ACOX3, ACTA1, ACTA2, ACYP2, ADAM22, ADAM33, ADAMTS2, ADAMTSL5, ADARB2, ADCY2, ADGRB1, ADGRB2, ADGRD1, ADRA2C, ADSS1, AFAP1, AGAP2, AGER, AKR1B10, ALDH3A1, ALG1, ANKS1B, ANTXR1, ANXA2, APBB1, APLP1, ARHGAP22, ARHGEF25, ARSD, ARSJ, ASIC3, ASPA, ATL3, ATOH8, ATP13A4, ATP6V0E1, ATP6V1B1, ATP6V1G2, AXL, B3GAT2, B3GLCT, B3GNT9, BACE2, BBS5, BCAS1, BCAS3, BCL6B, BEGAIN, BEND6, BEX4, BMP7, BMP8A, BMPER, C11orf52, C12orf75, C12orf76, C15orf61, C15orf62, C16orf89, C1QTNF2, C1QTNF9, C1orf198, C1orf216, C20orf203, C3orf70, C8orf48, CACNA1A, CACNA1C, CACNB4, CALD1, CALHM2, CALML6, CALU, CALY, CAMK1G, CAMK2B, CAMK2N1, CAP2, CARD14, CAST, CASTOR1, CASZ1, CAV1, CAVIN1, CAVIN3, CCDC102B, CCDC184, CCDC80, CCDC92, CCL26, CCM2L, CCN5, CD151, CDCP1, CDH15, CDK14, CDK18, CDK5R1, CDO1, CEBPZOS, CEMIP, CEP15, CES4A, CFAP300, CFL2, CHAC1, CHADL, CHST3, CLASP2, CLDN11, CLGN, CLMP, CMTM5, CNKSR1, CNP, CNTN1, COL1A2, COL23A1, COL3A1, COL5A1, COL5A2, COL5A3, COLEC12, COLQ, COMP, COPZ2, COQ10A, COQ8A, CORT, COX4I2, COX6B1, COX6C, COXFA4L2, CPNE2, CRELD1, CRIM1, CRNN, CSGALNACT1, CSPG4, CTNNA3, CTNND2, CTSK, CUBN, CX3CL1, CYB5D2, CYP1A1, CYP2U1, CYP4X1, CYP7B1, CYSRT1, DAAM2, DAB2, DBNDD2, DCLK3, DCUN1D2, DDR2, DGKG, DIPK1A, DIRAS1, DKK3, DLL1, DLL4, DNAJB4, DNAJC6, DNM1, DNM3, DOK5, DPYSL2, DRP2, DSEL, DTNA, DTX3, DUSP26, DYNLT2B, EDIL3, EFEMP2, EGFR, EGLN3, EID2B, ELFN2, EML1, EMP2, ENDOU, ENHO, ENO2, ENO3, ENPP6, EPHB3, ERBB2, EVA1A, EVA1C, F8, FA2H, FAIM2, FAM114A1, FAM13C, FAM162A, FAM167B, FAM177A1, FAM47E, FAM81A, FBLN2, FBN1, FBXL16, FBXO44, FBXW4, FGD5, FGF1, FGF2, FIBIN, FKBP1B, FLRT1, FLYWCH1, FMO2, FN1, FOXC2, FOXL1, FOXP2, FOXS1, FRMD6, FRRS1L, FRS3, FSTL1, FXYD7, GALNT16, GAS1, GDPD3, GFAP, GGT1, GGT5, GGTA1, GIPC1, GJC2, GJC3, GLB1L2, GLRB, GLT8D2, GNG11, GNG12, GPM6B, GPR137C, GPR162, GPR173, GPR176, GPX7, GPX8, GRID1, GRIK2, GRIN2C, GRIP2, GRK5, GSTM5, GTF2IRD2B, HACD1, HACL2, HECW2, HEPACAM, HEY2, HHIPL1, HIGD1B, HMGCLL1, HOXA3, HPCAL1, HRH1, HSBP1L1, HSD11B1L, HSD17B3, HSPA12B, HTRA1, ID4, IDH2, IFT43, IGFBP7, IGIP, IKBIP, IL17RE, ILDR2, INAFM2, INMT, INPP5J, IQSEC2, IRAG1, IRX3, ISLR, ISM1, ITGA11, ITGA3, ITGA5, ITGAV, ITGB1BP2, ITGB5, ITGBL1, JAM2, JAM3, KCNA5, KCNE2, KCNF1, KCNH8, KCNIP1, KCNIP3, KCNJ10, KCNMA1, KCNMB1, KCNMB4, KCTD1, KDELR3, KIAA1614, KIAA1755, KIF19, KIF1A, KIFC3, KLC2, KLF8, KLHDC9, KLK4, KLK6, KLRG2, KRT13, KRT19, KRT222, KRT7, KRT8, L1CAM, LARP6, LASP1NB, LDB2, LGR6, LHCGR, LHFPL6, LIMCH1, LIMS2, LINC02798, LIPF, LMO4, LMO7, LMOD1, LOXL1, LOXL3, LPAR1, LRRC32, LRRC7, LRRC73, LSMEM2, LUM, LYNX1, LYRM9, LZTS1, MAG, MAGI2, MAL, MAP3K10, MAP3K6, MAP6D1, MAPK8IP2, MAPT, MATN2, MBP, MCF2L2, MEDAG, MEGF10, MEOX1, MFAP4, MICU3, MIEF2, MISP3, MMP24, MPRIP, MRAP2, MRGPRF, MROH6, MSRB3, MSTN, MT2A, MTLN, MUC20, MVK, MXRA5, MXRA7, MXRA8, MYH14, MYH3, MYL1, MYL11, MYL9, MYLK, MYOCD, MYOZ1, MYRF, NALCN, NAPSA, NAT14, NAV3, NBEAL1, NCAM1, NCKAP5, NDRG4, NDUFV3, NECAB1, NEK7, NFASC, NFIB, NGEF, NGF, NHLRC1, NIBAN2, NID2, NIM1K, NIPAL3, NKAIN2, NKX3-1, NKX6-2, NOSTRIN, NOVA1, NPAS2, NPNT, NRN1, NT5E, NUAK1, NUDT7, NUDT8, NUDT9, NXPH3, NYAP1, OBSCN, OLFML2A, OLIG1, OPN1SW, OSCP1, OSMR, OXTR, P2RY6, P3H3, P4HA2, PACSIN3, PAIP2B, PALM, PAQR6, PARD6A, PAX8, PCDH10, PCDH12, PCDH9, PCDHGA12, PCDHGA5, PCDHGB3, PCP4, PDE1C, PDE3A, PDLIM3, PEX5L, PFKFB2, PGAP3, PGC, PGM5, PHETA2, PHKG1, PINK1, PITX1, PKD2, PKIA, PLAAT1, PLEKHA4, PLEKHA7, PLEKHF1, PLEKHH1, PLLP, PLP1, PLPP4, PLXDC1, PLXNB3, PNCK, PNMA2, PODN, POMGNT1, POPDC3, PPFIA4, PPIC, PPP1R13L, PPP1R1C, PPP1R3C, PPP1R3F, PRDM6, PRELP, PREX2, PRKAA2, PRKCE, PRKN, PROM2, PRRT2, PRRX1, PRSS23, PRSS27, PRUNE2, PSMA2, PSORS1C1, PTGFR, PTGIS, PXDC1, RAB32, RAB40B, RAB6B, RAPGEF4, RARB, RASAL1, RASGEF1C, RASIP1, RASL10A, RASL11B, RASL12, REEP1, REEP2, RHOBTB2, RIC3, RIMS4, RIN1, RMND5B, RNF112, RNLS, RPP25, RRAGD, RRAS, RSAD1, RTL8C, S100A6, S100A7, S100P, SACK1F, SASH1, SCARA5, SCARF2, SCD5, SCIN, SCN4B, SCN7A, SCRG1, SEC14L5, SEC16B, SELENOW, SEMA4F, SEMA5A, SEPTIN3, SEPTIN4, SERPINE1, SERPINE2, SFRP4, SFTPA2, SFTPB, SFTPC, SGCD, SGSM1, SH3TC2, SHANK3, SHE, SHISA4, SHISA7, SHROOM4, SLAIN1, SLC22A3, SLC22A5, SLC25A27, SLC25A48, SLC27A1, SLC35F6, SLC39A11, SLC39A13, SLC44A4, SLC45A1, SLC45A3, SLC52A3, SLC6A1, SLCO1C1, SMAD6, SMAGP, SMARCD3, SMIM13, SMIM43, SMOC2, SMTNL1, SNORC, SOCS5, SORCS2, SORCS3, SORT1, SOX18, SOX7, SOX8, SP6, SPAAR, SPEG, SPHK1, SPINT1, SPNS2, SPOCK1, SPRN, SPRR3, SPTSSA, SRPK3, SSPN, ST3GAL1, STEAP1B, STMN2, STOML1, STOX2, SULT1C4, SURF1, SUSD2, SV2A, SYDE1, SYNC, SYNDIG1, SYNJ2, SYT15, TACR2, TBXA2R, TCEA2, TCEAL3, TFPI, TG, TGFB1I1, TGFB2, TGFBI, TGM1, THBS1, THNSL2, THY1, TIMP2, TIPE3, TLCD3A, TLL2, TMC7, TMED9, TMEM119, TMEM125, TMEM130, TMEM150C, TMEM187, TMEM231, TMEM240, TMEM255A, TMEM278, TMEM47, TMEM59L, TMEM74B, TMEM81, TMPRSS5, TNMD, TNNI1, TNXB, TPM2, TPO, TPRN, TRAM1L1, TRAM2, TRAPPC12, TRIM9, TRIP10, TRPM4, TSHZ3, TSPAN15, TTLL7, TUBB2A, TUBB3, TUSC1, TXNDC15, UBE2D4, UCHL1, UCN2, UPK3B, VAMP2, VASN, VDR, VEGFD, VIM, VIPR1, VIPR2, VXN, WASF3, WDR17, WIPI1, WNT5B, WNT9A, WSCD2, ZBTB16, ZCCHC18, ZDHHC11B, ZFP3, ZFYVE21, ZHX2, ZNF177, ZNF205, ZNF366, ZNF385B, ZNF404, ZNF524, ZNF536, ZNF547, ZNF667, ZNF697, ZNF713, ZNF835, ZSCAN18
Column: mmc4.xlsx-Nerve_DOWN-Ensembl_Gene_ID

Genes (707): ABCA2, ABCA6, ABHD14A, ABI3BP, ACOT11, ACOX3, ACTA1, ACTA2, ACYP2, ADAM22, ADAM33, ADAMTS2, ADAMTSL5, ADARB2, ADCY2, ADGRB1, ADGRB2, ADGRD1, ADRA2C, ADSS1, AFAP1, AGAP2, AGER, AKR1B10, ALDH3A1, ALG1, ANKS1B, ANTXR1, ANXA2, APBB1, APLP1, ARHGAP22, ARHGEF25, ARSD, ARSJ, ASIC3, ASPA, ATL3, ATOH8, ATP13A4, ATP6V0E1, ATP6V1B1, ATP6V1G2, AXL, B3GAT2, B3GLCT, B3GNT9, BACE2, BBS5, BCAS1, BCAS3, BCL6B, BEGAIN, BEND6, BEX4, BMP7, BMP8A, BMPER, C11orf52, C12orf75, C12orf76, C15orf61, C15orf62, C16orf89, C1QTNF2, C1QTNF9, C1orf198, C1orf216, C3orf70, C8orf48, CACNA1A, CACNA1C, CACNB4, CALD1, CALHM2, CALML6, CALU, CALY, CAMK1G, CAMK2B, CAMK2N1, CAP2, CARD14, CASP12, CAST, CASTOR1, CASZ1, CAV1, CAVIN1, CAVIN3, CCDC102B, CCDC184, CCDC80, CCDC92, CCL26, CCM2L, CCN5, CD151, CDCP1, CDH15, CDK14, CDK18, CDK5R1, CDO1, CEMIP, CEP15, CES4A, CFAP300, CFL2, CHAC1, CHADL, CHST3, CLASP2, CLDN11, CLGN, CLMP, CMTM5, CNKSR1, CNP, CNTN1, COL1A2, COL23A1, COL3A1, COL5A1, COL5A2, COL5A3, COLEC12, COLQ, COMP, COPZ2, COQ10A, COQ8A, CORT, COX4I2, COX6B1, COX6C, COXFA4L2, CPNE2, CRELD1, CRIM1, CRNN, CSGALNACT1, CSPG4, CTNNA3, CTNND2, CTSK, CUBN, CX3CL1, CYB5D2, CYP1A1, CYP2U1, CYP4X1, CYP7B1, CYSRT1, DAAM2, DAB2, DBNDD2, DCLK3, DCUN1D2, DDR2, DGKG, DIPK1A, DIRAS1, DKK3, DLL1, DLL4, DNAJB4, DNAJC6, DNM1, DNM3, DOK5, DPYSL2, DRP2, DSEL, DTNA, DTX3, DUSP26, DYNLT2B, EDIL3, EFEMP2, EGFR, EGLN3, EID2B, ELFN2, EML1, EMP2, ENDOU, ENHO, ENO2, ENO3, ENPP6, EPHB3, ERBB2, ERCC6, EVA1A, EVA1C, F8, FA2H, FAIM2, FAM114A1, FAM13C, FAM162A, FAM167B, FAM177A1, FAM47E, FAM81A, FBLN2, FBN1, FBXL16, FBXO44, FBXW4, FGD5, FGF1, FGF2, FIBIN, FKBP1B, FLRT1, FLYWCH1, FMO2, FN1, FOXC2, FOXL1, FOXP2, FOXS1, FRMD6, FRRS1L, FRS3, FSTL1, FXYD7, GALNT16, GAS1, GDPD3, GFAP, GGT1, GGT5, GGTA1, GIPC1, GJC2, GJC3, GLB1L2, GLRB, GLT8D2, GNG11, GNG12, GPIHBP1, GPM6B, GPR137C, GPR162, GPR173, GPR176, GPX7, GPX8, GRID1, GRIK2, GRIN2C, GRK5, GSTM5, GSTT1, GTF2IRD2B, HACD1, HACL2, HECW2, HEPACAM, HEY2, HHIPL1, HIGD1B, HMGCLL1, HOXA3, HPCAL1, HRH1, HSBP1L1, HSD11B1L, HSD17B3, HSPA12B, HTRA1, ID4, IDH2, IFT43, IGFBP7, IGIP, IKBIP, IL17RE, ILDR2, INMT, INPP5J, IQSEC2, IRAG1, IRX3, ISLR, ISM1, ITGA11, ITGA3, ITGA5, ITGAV, ITGB1BP2, ITGB5, ITGBL1, JAM2, JAM3, KCNA5, KCNE2, KCNF1, KCNH8, KCNIP1, KCNIP3, KCNJ10, KCNMA1, KCNMB1, KCNMB4, KCTD1, KDELR3, KIAA1614, KIAA1755, KIF19, KIF1A, KIFC3, KLC2, KLF8, KLHDC9, KLK4, KLK6, KLRG2, KRT13, KRT19, KRT222, KRT7, KRT8, L1CAM, LARP6, LASP1NB, LDB2, LGR6, LHCGR, LHFPL6, LIMCH1, LIMS2, LIPF, LMO4, LMO7, LMOD1, LOXL1, LOXL3, LPAR1, LRRC32, LRRC7, LRRC73, LSMEM2, LUM, LYNX1, LYRM9, LZTS1, MAG, MAGI2, MAL, MAP3K10, MAP3K6, MAP6D1, MAPK8IP2, MAPT, MATN2, MBP, MCF2L2, MEDAG, MEGF10, MEOX1, MFAP4, MICU3, MIEF2, MMP24, MPRIP, MRAP2, MRGPRF, MROH6, MSRB3, MSTN, MT2A, MTLN, MUC20, MVK, MXRA5, MXRA7, MXRA8, MYH14, MYH3, MYL1, MYL11, MYL9, MYLK, MYOCD, MYOZ1, MYRF, NALCN, NAPSA, NAT14, NAV3, NBEAL1, NCAM1, NCKAP5, NDRG4, NDUFV3, NECAB1, NEK7, NFASC, NFIB, NGEF, NGF, NHLRC1, NIBAN2, NID2, NIM1K, NIPAL3, NKAIN2, NKX3-1, NKX6-2, NOSTRIN, NOVA1, NPAS2, NPNT, NRN1, NT5E, NUAK1, NUDT7, NUDT8, NUDT9, NXPH3, NYAP1, OBSCN, OLFML2A, OLIG1, OPN1SW, OSCP1, OSMR, OXTR, P2RY6, P3H3, P4HA2, PACSIN3, PAIP2B, PALM, PAQR6, PARD6A, PAX8, PCDH10, PCDH12, PCDH20, PCDH9, PCDHGA12, PCDHGA5, PCDHGB3, PCP4, PDE1C, PDE3A, PDLIM3, PEX5L, PFKFB2, PGAP3, PGC, PGM5, PHETA2, PHKG1, PINK1, PITX1, PKD2, PKIA, PLAAT1, PLEKHA4, PLEKHA7, PLEKHF1, PLEKHH1, PLLP, PLP1, PLPP4, PLXDC1, PLXNB3, PNCK, PNMA2, PODN, POLR2J, POMGNT1, POPDC3, PPFIA4, PPIC, PPP1R13L, PPP1R1C, PPP1R3C, PPP1R3F, PRDM6, PRELP, PREX2, PRKAA2, PRKCE, PRKN, PROM2, PRRT2, PRRX1, PRSS23, PRSS27, PRUNE2, PSMA2, PSORS1C1, PTGFR, PTGIS, PXDC1, RAB32, RAB40B, RAB6B, RAPGEF4, RARB, RASAL1, RASGEF1C, RASIP1, RASL10A, RASL11B, RASL12, REEP1, REEP2, RHOBTB2, RIC3, RIMS4, RIN1, RMND5B, RNF112, RNLS, RPP25, RRAGD, RRAS, RSAD1, RTL8C, S100A6, S100A7, S100P, SACK1F, SASH1, SCARA5, SCARF2, SCD5, SCIN, SCN4B, SCN7A, SCRG1, SEC14L5, SEC16B, SELENOW, SEMA4F, SEMA5A, SERPINE1, SERPINE2, SFRP4, SFTPA2, SFTPB, SFTPC, SGCD, SGSM1, SH3TC2, SHANK3, SHE, SHISA4, SHISA7, SHROOM4, SLAIN1, SLC22A3, SLC22A5, SLC25A27, SLC25A48, SLC27A1, SLC35F6, SLC39A11, SLC39A13, SLC44A4, SLC45A1, SLC45A3, SLC52A3, SLC6A1, SLCO1C1, SLITRK2, SMAD6, SMAGP, SMARCD3, SMIM13, SMIM43, SMOC2, SMTNL1, SNORC, SOCS5, SORCS2, SORCS3, SORT1, SOX18, SOX7, SOX8, SP6, SPAAR, SPEG, SPHK1, SPINT1, SPNS2, SPOCK1, SPRN, SPRR3, SPTSSA, SRPK3, SSPN, ST3GAL1, STEAP1B, STMN2, STOML1, STOX2, SULT1C4, SURF1, SUSD2, SV2A, SYDE1, SYNC, SYNDIG1, SYNJ2, SYT15, TACR2, TBXA2R, TCEA2, TCEAL3, TFPI, TG, TGFB1I1, TGFB2, TGFBI, TGM1, THBS1, THNSL2, THY1, TIMP2, TIPE3, TLCD3A, TLL2, TMC7, TMED9, TMEM119, TMEM125, TMEM130, TMEM150C, TMEM187, TMEM231, TMEM240, TMEM255A, TMEM278, TMEM47, TMEM59L, TMEM74B, TMEM81, TMPRSS5, TNMD, TNNI1, TNXB, TPM2, TPO, TPRN, TRAM1L1, TRAM2, TRAPPC12, TRIM9, TRIP10, TRPM4, TSHZ3, TSPAN15, TTLL7, TUBB2A, TUBB3, TUSC1, TXNDC15, UBE2D4, UCHL1, UCN2, UPK3B, VAMP2, VASN, VDR, VEGFD, VIM, VIPR1, VIPR2, VXN, WASF3, WASHC1, WDR17, WIPI1, WNT5B, WNT9A, WSCD2, ZBTB16, ZCCHC18, ZDHHC11B, ZFP3, ZFYVE21, ZHX2, ZNF177, ZNF205, ZNF366, ZNF385B, ZNF404, ZNF488, ZNF524, ZNF536, ZNF547, ZNF667, ZNF697, ZNF713, ZNF835, ZSCAN18
Column: mmc4.xlsx-Nerve_DOWN-Gene_Symbol

Genes (561): ABCA10, ACADVL, ACTA1, ACTC1, ACTN2, ADAMTS12, ADAMTS13, ADAMTS17, ADAMTS19, ADAMTS7, ADAMTSL3, ADO, ADPRHL1, ADPRM, AFAP1L1, AGL, AHI1, AKAP7, ALKAL2, ALPK3, ANAPC15, ANKDD1A, ANKRD29, ANKRD35, ANKRD50, ANKS1A, ANKS3, ANO1, AP3S1, APOL1, AREG, ARHGAP28, ARMCX4, ARMH1, ARVCF, ASIC3, ASPN, ATF3, ATF7, ATG10, ATP2A1, ATP8B4, B4GALNT3, BATF3, BCHE, BCL6B, BEND7, BIN1, BRF1, BTBD19, BTBD8, C19orf18, C1QTNF2, C1QTNF3, C1QTNF6, C20orf96, C21orf140, C6orf52, CA14, CA3, CA9, CACHD1, CACNA1G, CALML6, CAND2, CAPN3, CAPN6, CAPS2, CASKIN2, CASP9, CASQ2, CASZ1, CBLN3, CCDC183, CCDC28A, CCDC40, CCDC69, CCDC74A, CCDC74B, CCER2, CCN4, CCR7, CCT6B, CD19, CD34, CD69, CD79B, CD83, CD86, CDH4, CDH5, CDK20, CECR2, CELSR3, CEP126, CFAP263, CFAP43, CFAP70, CFAP91, CHI3L2, CHODL, CHRNA10, CHRNB1, CILP, CIMAP3, CLDND2, CNOT8, COL11A2, COL1A2, COL27A1, COL2A1, COL3A1, COL4A1, COL5A1, COL5A2, COLQ, CPA3, CPXM1, CRLS1, CSDC2, CUEDC1, CUL7, CYP11A1, CYP17A1, CYP19A1, CYP4B1, DCAF12L2, DCAF4, DENND5B, DHCR24, DIP2C, DKK2, DLK1, DMWD, DNAH14, DNAJC15, DNALI1, DOCK6, DPY19L2, DUSP10, DUSP22, DVL3, EAF2, EBF3, EFNB1, EGFL8, EGFLAM, EGR2, EMILIN3, ENO3, ENTPD6, EOLA1, EPHA3, ERBB3, EXD3, FAM13C, FAM184A, FAM222A, FBXO10, FBXO24, FCN3, FDPS, FDX1, FGD5, FGFR4, FIGN, FILIP1, FITM1, FLT4, FNDC1, FOXO4, FREM1, FSD2, FUT4, FZD10, GALNT4, GARRE1, GATA5, GEMIN8, GFRA1, GLB1L2, GLI3, GOLGA8A, GPC2, GPC3, GPC4, GPR135, GPR20, GPR35, GPSM1, GPX7, GRAMD1B, GRB10, GREB1L, GRIP2, GSTA4, GSTM5, GTF2H2, H2BC21, HESX1, HFM1, HILPDA, HLA-DOB, HLA-DQA2, HLA-DQB2, HLA-DRB5, HMCN2, HMGN1, HOXC4, HOXC5, HOXD3, HSPB3, HSPG2, HUNK, IFITM1, IFITM10, IFT140, IFT38, IFT57, IFTAP, IGDCC3, IGDCC4, IGF2, IGSF22, IGSF9B, IHH, IKZF4, IL17RD, INCA1, INHA, INKA2, INTU, IQCK, IQCN, IRAG2, ITGB1BP2, ITM2A, JCHAIN, JHY, JPH2, KCNE5, KCNMB2, KCNN4, KCNQ4, KCNT2, KIAA0408, KIF16B, KIF17, KLC4, KLF4, KLHL3, KLHL41, KRABD3, L3MBTL1, LCA5L, LDB3, LHX9, LILRB5, LPAR4, LRRC39, LRRN1, LSMEM1, LSMEM2, LTBP3, LTBP4, LUM, LY6G5C, LZTS2, MACROD2, MAGEL2, MAGI1, MAMSTR, MAP1LC3B2, MAP1LC3C, MAP3K15, MATCAP1, MCF2, MDGA1, MECOM, MEF2C, MEGF8, MEOX1, MEOX2, METTL15, MEX3D, MIB2, MINDY4, MMP23B, MOCS1, MORN1, MPP3, MPZ, MRPL32, MSANTD2, MSI1, MSS51, MTERF3, MTHFR, MTMR11, MX1, MXRA5, MYBPC1, MYH3, MYL1, MYL11, MYL12A, MYL5, MYO7A, MYOM1, MYOM2, MYOZ1, MYOZ3, NBPF1, NECAB3, NEIL1, NEK3, NES, NHS, NINL, NMD3, NOL3, NOXRED1, NPHP4, NPR2, NR5A1, NRIP2, NRK, NTAQ1, NTN5, OARD1, OBSCN, OBSL1, ODAD3, OGN, OLFML2A, OLFML2B, OSBPL9, OTUD1, P2RX6, PABPN1, PACS2, PAPSS2, PBX4, PCDH12, PCDHB12, PCDHB15, PCDHB2, PCDHB5, PCDHB7, PDE4C, PDLIM3, PEAR1, PEBP4, PEG10, PEG3, PHF2, PHF21B, PHKG1, PI15, PIERCE1, PKD1, PKNOX2, PLA1A, PLAGL1, PLEK, PLEKHM3, PLPP7, POPDC1, POSTN, POU6F1, PPIL6, PRDM11, PRDM16, PRKG1, PROB1, PRPF40B, PRRG3, PRSS35, PTGFR, PTPN21, PWWP3B, PYGO1, PYROXD2, QRICH2, RALGPS1, RBM18, RBM20, RBM24, REM1, RGS1, RHBDL3, RHOJ, RIMKLB, RIPK2, ROBO4, ROR1, RPGRIP1L, RPL41, RPS17, RPS27, RPS3A, RTL1, RXRG, RYR3, SALL2, SAXO4, SCARB1, SCMH1, SCN7A, SCT, SEMA3C, SEMA3D, SEMA5B, SEMA6A, SEMA6C, SERAC1, SETBP1, SGCA, SGPP2, SH2B1, SH3BGR, SIGLEC11, SIMC1, SIX5, SKIDA1, SLC15A2, SLC16A8, SLC17A9, SLC25A34, SLC25A36, SLC9A5, SMN1, SMN2, SMTNL1, SMTNL2, SNTB1, SNX14, SORCS2, SPATA25, SPDYE18, SPHKAP, SPRED1, SPTB, SRGAP3, SRL, SRPK3, STAC, STAC3, STAR, STON2, SULT1C4, SUN1, SYDE2, SYPL2, TARBP1, TBC1D19, TBC1D4, TBKBP1, TCF23, TDRD10, TEAD2, TEAD3, TENM4, TGFB2, THBS4, THSD1, TIE1, TMEM100, TMEM182, TMEM38A, TMEM52, TMEM67, TMEM74B, TNFAIP3, TNFSF4, TNMD, TNNC2, TNNI2, TNNT3, TOX3, TPPP3, TRH, TRIM24, TRIM45, TRPC6, TSHZ2, TSNAXIP1, TSPAN11, TTLL1, TTYH2, TUBE1, TXLNB, TZMP1, UBE2E3, UNC5CL, USHBP1, USP13, USP18, USP35, USP40, USP51, VN1R1, WDR31, WIPF3, WNT11, WTIP, ZBED8, ZBTB46, ZDHHC11, ZDHHC15, ZFP2, ZKSCAN7, ZNF106, ZNF112, ZNF133, ZNF135, ZNF154, ZNF251, ZNF257, ZNF331, ZNF334, ZNF337, ZNF345, ZNF382, ZNF391, ZNF404, ZNF415, ZNF420, ZNF423, ZNF432, ZNF449, ZNF454, ZNF471, ZNF491, ZNF517, ZNF532, ZNF541, ZNF556, ZNF568, ZNF57, ZNF582, ZNF585A, ZNF599, ZNF600, ZNF606, ZNF608, ZNF625, ZNF630, ZNF667, ZNF713, ZNF76, ZNF763, ZNF766, ZNF786, ZNF793, ZNF827, ZNF83, ZNF837, ZNRF3, ZSCAN18, ZSWIM5
Column: mmc4.xlsx-Ovary_UP-Ensembl_Gene_ID

Paper: PMC6961210 (part 6 of 10)
